Source: Rummagene, which extracts columns of genes from supplementary tables. Genes are given as human symbols even where the study used another organism, and not in the table's order.

Genes (146): CD36, PVR, IFNGR1, CD2, SLAMF7, NECTIN2, CD81, THY1, FUT4, IL4R, MPL, CCR5, CXCR6, F3, CXCR5, TFRC, NCR1, MRC1, CD72, ITGA1, ITGAE, CLEC12A, CD27, CD80, ITGA6, CD86, EGFR, CD177, ENTPD1, THBD, SELP, CD33, KDR, CD5, CD274, ITGB1, CCR2, CD83, ITGB3, CD9, NRP1, ANPEP, CSF2RB, CD4, IL6R, CD8A, CCR6, CD93, CD28, PROM1, CR2, CD96, NCR3, CCR4, CLEC9A, CXCR4, PDCD1, TLR4, PECAM1, IL7R, C5AR2, CD163, SIGLEC1, CD109, TIGIT, CD38, CCR3, CD34, KLRB1, ITGB2, CD22, KLRG1, MME, CD63, ABCG2, IL6ST, GYPA, IL2RB, CD14, LILRA4, CCR7, CD19, SDC1, FCRL5, CD7, CD226, CD46, CEACAM8, CDH1, TNFRSF18, CD52, CDH2, CD74, CD48, SELL, TREM1, CD59, CD164, CDH5, MERTK, FLT3, NT5E, CD47, CD44, CLEC1B, KIT, CRLF2, CD55, VPREB1, ICOS, KLRK1, CD244, CD24, CXCR3, BTLA, NCAM1, LAMP1, CD70, CD82, PDCD1LG2, CD99, ICAM2, CD69, PTPRC, ITGA2B, ICOSLG, CLEC10A, ICAM1, B3GAT1, IL3RA, CD200, MCAM, TNFRSF13B, FAS, LAIR1, SELE, TNFRSF13C, SPN, CD209, CR1, VCAM1, CLEC4C, CSF1R, FCGR1A, PTGDR2, HAVCR2
Column: EMS145429-supplement-Table_S3.xlsx-i_DEP_SAM0vsSAM1-antibody_name; EMS145429-supplement-Table_S2.xlsx-d_ADT_based_cluster_markers-0_names; EMS145429-supplement-Table_S2.xlsx-d_ADT_based_cluster_markers-1_names; EMS145429-supplement-Table_S2.xlsx-d_ADT_based_cluster_markers-2_names; EMS145429-supplement-Table_S2.xlsx-d_ADT_based_cluster_markers-3_names; and 12 more
Caption: enriched in BM early MEMBPs and MyPs compared to extramedullary sites (supplemental Figure 4B, **Table S3a-d**)

Genes (172): AHNAK, ARMH1, ODAD3, FHL1, AREG, MLLT11, TES, DNAJA1, CRIP1, DLK1, CDK6, TMEM43, ADISSP, KLHDC8B, VIM, PRR7, SELENOM, POU2F2, CEBPB, PTPN6, GLIPR2, GLRX, CD9, SH3BGRL3, MBOAT7, RAP1B, SNRK, MPO, MAP1A, S100A11, SUCLG2, MTURN, SOCS2, PTGER2, CD99, EMP3, S100A10, PCDH9, DRC8, H1-0, ATP2C1, IFITM2, NUDT14, CAPN1, GADD45A, BST2, CST3, CLU, CDH7, CAT, TUBA1A, ZFP36, UCP2, MLLT3, CAMK1D, AP1S2, MAP3K8, TAGLN2, AIF1, PGM2L1, PRELID1, JKAMP, DUSP1, PELI1, APP, NFKBIA, REC8, SRGN, ALDH1A1, PPP1R15A, INKA1, IP6K2, SQLE, ACSM3, TMT1A, ITM2C, CITED2, VWA5A, CCDC85B, LY96, SLA, SERPINB1, INTS6, ENO1, NFIB, SOX4, FOSB, PDE4B, IQGAP1, JUN, LAG3, FHL2, FXYD6, RGCC, MCL1, HMGN3, CDKN1A, HADHB, RGS1, H1-10, ADAMTS1, SNX2, TAGAP, HNRNPUL1, DUSP10, EMCN, FDFT1, IRF1, DUSP6, TMEM107, PHYH, TCEAL2, DYNLL1, IPO11, ANXA1, CPPED1, NAMPT, AMD1, ERI2, IL1B, SLC26A2, LMNA, KLF4, HSPA1A, HPGD, MPP1, GBP2, FERMT3, GSTM3, KLF6, CXCL8, PCDH17, ARID5A, HBB, SELP, CALCOCO2, FDX1, SOCS1, CASP3, HAPLN3, MAP2K3, PLP2, CRIP2, TM4SF1, MMRN1, PTMS, TMOD3, SFXN3, FOSL2, MIDN, PFDN2, PREX2, RHOB, TNFRSF1B, IFITM3, PTGS1, PBXIP1, HSPA8, ATP2B1, SEC14L1, CDADC1, CORO1A, FOS, SLC2A3, LGALS1, STMN1, GLUL, TSPAN2, MYADM, NEU1, SSBP2, MSRB1
Column: EMS145429-supplement-Table_S3.xlsx-k_DEGpattern_BM_PB_SPL-genes; EMS145429-supplement-Table_S3.xlsx-l_DEGpattern_BM_mPB_PB-genes
Caption: enriched in BM early MEMBPs and MyPs compared to extramedullary sites (supplemental Figure 4B, **Table S3a-d**)

Genes (7): SERPINB6, SERPINB1, EREG, CELF2, PKM, NOTCH2, AIF1
Column: EMS145429-supplement-Table_S4.xlsx-a_gene_sets-lin-priming_modules_Velten_et_al_2017
Caption: Library preparation and bioinformatics analysis are described in the supplemental methods and Tables S2-**4**

Genes (195): DLG2, RGS10, SVIL, TOX, CBX6, CHRDL1, LRRC14B, TBC1D10C, SLC27A1, TFAP2E, TMC8, PTGER4, H3-5, PRSS1, TRPS1, PMEPA1, PLCH1, PRELID3A, CEACAM21, APOA1, TMEM200A, FOXA3, ERGIC1, APOL6, ACOT11, SLC2A6, ARRDC3, ARHGEF1, PHACTR1, DGKA, IL2RA, DOK3, CDKN1B, STYK1, S1PR1, TCEA2, LPCAT2, HPCAL1, NBPF3, LPIN1, IQSEC2, ECHDC2, SNTB1, LOX, NLRP1, TACC3, TOP6BL, ATP1A3, CPED1, PNMA8B, DEF6, GBP2, ARHGAP45, GPRC5C, CYSTM1, PTPRD, HOXA4, PADI4, PRSS3, SH3BP4, PBXIP1, OR2A7, CD200, ARHGAP24, CERS4, SUN2, H2AC6, SHISA2, PLK2, BCAS4, HHAT, NDRG2, KLF7, SYT15, VN1R1, H2BC21, AFAP1L2, GPSM3, FAM110A, EVL, CP, ERICH1, LILRB2, SESN3, SAMD3, SLC39A13, CASP4, MICAL1, ARVCF, TRIM74, SCML4, TMEM273, LURAP1, SQOR, IL15, AGPAT2, BICC1, OBSL1, HOXA5, GRINA, RASGEF1A, TNC, MCTP1, VSIR, NANOS3, ATP6V0E2, AFDN, JAKMIP2, PDE4DIP, RHOF, LRAT, CARD19, FCRL1, SPTBN1, AKTIP, PPP2R2B, FRMD4B, ZKSCAN1, IL24, NTN1, C16orf54, BLK, BTG1, AKAP13, FBXO44, SMARCD3, PPDPF, CTSO, MPZ, RSRP1, CYTIP, TNFAIP3, RIMBP3C, NIPAL2, BTG2, BMPR1B, STK10, DNAH10, CLIP2, OPRL1, JHY, MN1, NUDT10, OLFML1, CNTNAP2, RAB27B, PLPPR2, TTI2, UPK3B, TBXA2R, SPOCK2, RABAC1, PAM, ARHGAP44, JAM2, ZNF208, CCNG2, PGGHG, PLEKHG4B, CHRFAM7A, PGLYRP2, TSPAN7, RNPC3, CD300A, VAMP2, TAS2R14, EFNA1, UBL3, SIDT1, CCDC9B, TMEM154, TNFSF4, RGL2, PRUNE2, APOL2, GIMAP4, TNFSF10, XBP1, P2RX4, GIPC3, FKBP1C, JAK3, GOLGA8H, HLA-F, IFITM10, SHF, HOXA6, VNN2, MSI2, MAP4K1, LUC7L3, SYNE1, SMIM3, SLC2A3, ECT2L
Column: EMS145429-supplement-Table_S4.xlsx-a_gene_sets-Unnamed_1
Caption: Library preparation and bioinformatics analysis are described in the supplemental methods and Tables S2-**4**

Genes (65): DTD1, B3GNT2, RAB37, NT5M, UNC13D, ZFYVE21, ICAM2, CAPZA2, DMTN, CBFA2T3, ALOX12, PTGS1, NT5C3A, ESYT1, H2BC15, CKB, STAT3, MEX3B, CD40, LEPR, QTMAN, VANGL1, RAB8A, SNAP23, SVOPL, STAM, CTNNA1, ATP2C1, RTN3, VASP, ZFAND6, ATP6V0A2, FADS1, PDLIM5, PPM1H, CDC42SE1, CAPN1, PRKACB, ZNF711, ASAH1, PRSS23, CPPED1, KLHDC3, GABARAPL2, CLIC1, LEPROT, DBN1, PRKCQ, LAMTOR1, SNCA, LRRFIP2, PSAP, TWSG1, AP1B1, PTK2, ARHGAP22, DOK2, KLHDC2, ZNF385D, MTURN, GSTM3, CLU, ARHGEF12, TAFA2, BCL2L1
Column: EMS145429-supplement-Table_S4.xlsx-a_gene_sets-Unnamed_2
Caption: Library preparation and bioinformatics analysis are described in the supplemental methods and Tables S2-**4**

Genes (25): PSMB2, LIG1, NUP37, ETFA, ZNF706, ACAA2, SF3A3, MCM6, GINS2, POMP, EZR, SRD5A3, PPIL1, PRPS2, POLD1, NDUFB3, MCM3, BSG, MCM5, SRSF4, PSMA5, RMDN1, MCMBP, MDH1, CD47
Column: EMS145429-supplement-Table_S4.xlsx-a_gene_sets-Unnamed_3
Caption: Library preparation and bioinformatics analysis are described in the supplemental methods and Tables S2-**4**

Genes (174): PYCARD, TLR4, PLPPR3, ANXA1, FOSB, BRI3BP, RPL37, CALR, NPIPB4, APLP2, MAN1A1, PABPC3, FNDC3B, TIMP2, CITED4, RPS19, SLC15A2, RPL12, SERPINB8, CSF1R, ATP8B4, CDV3, MYO1F, MS4A3, IRF2BP2, FCGR1A, RAB32, MCL1, TSPOAP1, RASSF4, MEF2D, RPL18A, RRBP1, HYOU1, CST7, RPL35A, FAM107B, LGALS1, B4GALT5, UVRAG, AAK1, IL17RA, NPIPB3, SERPINB10, PABPC1, PRKCD, DDX17, ANKRD18A, WDR49, RPS9, RPS28, HRH2, SLC17A9, LPO, BPTF, RPL29, EMB, MNDA, TMEM205, RPL21, ROMO1, CSTA, GAS7, MT-ND4, ANKRD11, EGR1, COL23A1, RPL31, MYCBP2, RPL27A, SLPI, HSH2D, MTA1, ETV6, PABPC4, RPS6, IKZF1, MGST1, RPS12, RPL32, MAPKAPK2, CTDNEP1, FOSL2, AZU1, IGFBP2, SELENON, CEBPD, PARVG, HGF, NAIP, EMILIN2, NDRG1, CLEC12A, LRP3, TOP1MT, CEBPA, RGCC, GAPDH, CLEC5A, CLMB, LYZ, SFMBT2, MT-ND3, P2RY2, DUS1L, MS4A6A, RPL9, SLC1A3, ARHGEF18, PRSS57, HIPK1, MT-ND2, CYBA, NT5DC2, RFX8, RPL34, EEF1G, SLC22A15, ALYREF, NTSR1, CSGALNACT1, RFLNB, PRTN3, ARID3A, MANF, GRK2, ARMH1, NAALADL1, CFD, HOMER3, RPS11, RPL5, RAB3D, ELANE, RNASE3, PXK, TPT1, RPL41, RPL23, VIM, SRGN, RPL39, RPL13, TENT5A, FAM168A, HAL, SSR4, RPL28, MED13L, KIAA0930, RPS14, H1-10, RUNX1, CPA3, FAM120A, SLC2A4RG, FUT4, NPIPB5, RPL11, NPIPB11, CTSG, LYST, MPO, RPLP1, IL6R, RPL18, RNASE2, DGKG, RPLP2, CD93, CSF3R, RPS26, KBTBD11, F13A1
Column: EMS145429-supplement-Table_S4.xlsx-a_gene_sets-Unnamed_4
Caption: Library preparation and bioinformatics analysis are described in the supplemental methods and Tables S2-**4**

Genes (12): CTDSPL, EMID1, LYL1, CITED2, KDM5B, NUP98, SPNS1, SNX5, AZIN1, MLC1, USP15, ZMYND8
Column: EMS145429-supplement-Table_S4.xlsx-a_gene_sets-Unnamed_5
Caption: Library preparation and bioinformatics analysis are described in the supplemental methods and Tables S2-**4**

Genes (16): CERKL, ZEB2, PPP1R12C, VAT1, AFF2, PLD1, COTL1, EIF4G3, NAA38, ASRGL1, FYB1, ACTN1, GPI, UBR4, CPA3, CD84
Column: EMS145429-supplement-Table_S4.xlsx-a_gene_sets-Unnamed_6
Caption: Library preparation and bioinformatics analysis are described in the supplemental methods and Tables S2-**4**

Genes (46): CIP2A, CENPH, GABARAP, USP1, LSM4, RPL39L, FAM111B, FOXM1, DEK, TUBB6, DIAPH3, INAFM1, NUDT1, CUZD1, BRCA2, CALCOCO2, ARPC3, PSME2, ALDH7A1, CDC25C, CLSPN, CCDC167, RACGAP1, TBC1D8, ATAD5, FANCD2, DHFR, KNTC1, ANAPC11, BRCA1, WDR76, TICRR, E2F2, E2F7, BARD1, CIAO2A, DERL3, SNRNP25, GINS4, POLD3, NCAPG, TUBB, RBL1, PPIH, IQGAP3, NASP
Column: EMS145429-supplement-Table_S4.xlsx-a_gene_sets-Unnamed_7
Caption: Library preparation and bioinformatics analysis are described in the supplemental methods and Tables S2-**4**

Genes (60): ADCY3, EAF2, PDE7A, STAG2, RBM47, AKAP9, MAP4K4, SAMD1, CERS6, KDELR1, PHF19, OTULINL, PTPRJ, IGSF6, PAK1, KRTCAP2, CNTRL, PRRG4, MAP3K2, BEND6, B3GNT7, DENND4B, NPC2, SVIP, DMXL2, HERC5, BRD9, IMPA2, RNASEH2C, EPN1, SNRPD2, COPS9, TBL1XR1, NXT2, NACC1, CEP295, CREBBP, SLC36A4, KLF4, CDCA7, MIS18BP1, GPR65, CFAP119, ARHGDIA, MIF4GD, USF2, UBE2W, APBB1IP, RFC1, OSCAR, UBP1, ERP29, FABP5, SLC1A4, CNPY3, HELLS, HCK, SSRP1, NDUFB2, MS4A7
Column: EMS145429-supplement-Table_S4.xlsx-a_gene_sets-Unnamed_8
Caption: Library preparation and bioinformatics analysis are described in the supplemental methods and Tables S2-**4**

Genes (67): GSDME, NIBAN3, DUSP4, SH3BP5, IL7R, HHIP, LPXN, LGALS3BP, UMODL1, COBL, CD22, GLRX, CLNK, STAP1, MYLK, DNTT, LTB, JCHAIN, CD79A, RETREG1, GAS7, KCNK17, CD74, RAG1, MME, ID3, LDLRAD4, POU2AF1, LAT2, BLNK, CD99, UBASH3B, VPREB1, ISG20, CYFIP2, VPREB3, FCMR, MZB1, DDIT4, LCK, SH3TC1, PAX5, FBXW7, ZCCHC7, MMP11, IGLL1, PAG1, CD96, LRRC26, TP53I11, ARL5C, CCR7, EBF1, CXCR4, SH2D1A, TP53INP1, XPNPEP2, CYGB, SH2D3C, TTC7A, SLC43A2, RAG2, CD48, P2RY14, CHST15, CD79B, SCN3A
Column: EMS145429-supplement-Table_S4.xlsx-a_gene_sets-Unnamed_9
Caption: Library preparation and bioinformatics analysis are described in the supplemental methods and Tables S2-**4**

Genes (70): GALNT1, HNRNPU, MICU1, PGLS, ANAPC15, GTF3C6, SCAF11, DNAJC8, SMARCA4, DCTN1, STX8, TIMM17B, HINT2, INIP, TMA16, NUDT5, EIF2A, ATP6V0B, GNG5, CHCHD1, COXFA4, MLEC, PAK2, NDUFA12, GLYR1, ITGAE, BAG1, RBM3, DCTN3, GAB3, CDC5L, DYNLRB1, NDUFA3, RBM25, SNRNP27, POLR2B, SMARCA5, COMMD8, SELENOH, PTBP1, SPCS1, TBCA, PGAM1, GNB2, RBM17, NAA10, TTLL5, PTRHD1, DYNC1I2, TRIR, OAZ1, NDUFS7, TGOLN2, HNRNPUL1, SMC3, ARPC4, UQCR10, MED13, CSNK2B, UBE2L3, THOP1, LBHD1, KTN1, MAPRE1, EPS15, MRPS10, FIBP, COMMD1, POTEI, NDUFS6
Column: EMS145429-supplement-Table_S4.xlsx-a_gene_sets-Unnamed_10
Caption: Library preparation and bioinformatics analysis are described in the supplemental methods and Tables S2-**4**

Genes (133): SUSD3, H2AC7, NFIB, MAPRE2, ABTB1, FMNL3, PHYKPL, SPOCK3, TGFB1I1, ITGA5, RNF11, JAK1, GRAP, PRKG1, SH3GL3, ZNF594, ATP6V0C, CD37, RASSF9, INSIG1, ZBTB20, TPST1, EHD3, CDH9, SLC44A1, ITGA6, UBA7, CCDC3, TNFRSF14, KRT1, CLSTN3, SCARF1, SIGLEC10, GABPB1, SPX, AHR, RALB, CRABP1, KIFC3, RHOC, STAC, CD9, BEST1, SLC8A3, LGALSL, CARD8, MAX, DNAJB6, TGFB1, GDI1, PROS1, LYSMD2, IL6ST, CAPZB, CMTM5, LCP2, TNNC2, ANKRD6, ETS2, ATP2A3, TRO, DNM3, NECTIN2, SLC9A7, PTGER2, TLCD5, DNAJB2, STARD10, PTAFR, INPP4B, CNST, H1-0, MSN, CLEC3B, NRGN, EFNB2, FAM53C, ELOVL7, GPSM2, TMEM98, SYT11, PTPN6, TIE1, SYTL4, PLS3, GPR141, SLC10A5, NME8, PTK7, ARL6IP5, STING1, SLA, SLA2, SLC37A1, DYNLT3, SNRPN, DYTN, GCSAML, TSC22D3, FLI1, IL18R1, ALPP, ELF1, SLC60A1, PDZK1IP1, CDKN1C, CNOT6L, ELMO1, KLHL13, LRP10, VWF, RTN2, RAMP1, HDAC5, NUDT17, MVP, STARD9, EGLN3, PHLDB2, FER1L6, RASAL3, EFHC2, C21orf91, ARPC1B, PRKD2, NOMO3, ZSCAN18, SSPN, KIF2A, CDH7, LRCH4, YPEL3, RFTN1
Column: EMS145429-supplement-Table_S4.xlsx-a_gene_sets-Unnamed_11
Caption: Library preparation and bioinformatics analysis are described in the supplemental methods and Tables S2-**4**

Genes (43): BCL11A, SLC2A5, GSTP1, TMSB4X, HLX, ITM2C, TNFSF13B, RNASET2, TOP1MT, HLA-B, FNBP1, MAP1A, SORL1, SASH3, B2M, CD44, STK17B, LCP1, SH3BGRL3, PRAM1, SATB1, PPT1, ARPC2, SPNS3, GAPT, HCST, CD53, LITAF, SDK2, VAMP5, ITGAL, C1QTNF4, TNFSF8, LAIR1, CAPG, NEGR1, CORO1A, LSP1, HLA-DQB1, TPM4, HLA-A, FLT3, PLAC8
Column: EMS145429-supplement-Table_S4.xlsx-a_gene_sets-Unnamed_12
Caption: Library preparation and bioinformatics analysis are described in the supplemental methods and Tables S2-**4**

Genes (26): PRKCA, TCEAL3, C16orf46, SERPINE3, FOS, ANTXR2, LTC4S, TPM2, PTGS2, SLC6A16, KLF5, KNG1, MYL9, ITGB8, MOCS1, LYPD6B, SGIP1, MTMR3, CXCL3, TRIM34, DUSP15, BHLHE40, CDRT4, WASF3, IER5L, IKZF2
Column: EMS145429-supplement-Table_S4.xlsx-a_gene_sets-Unnamed_13
Caption: Library preparation and bioinformatics analysis are described in the supplemental methods and Tables S2-**4**

Genes (24): FOXJ1, TMC6, LIMD2, PEF1, NOL4L, PLD3, PDLIM7, COQ9, ATG9A, TM2D3, TP53INP1, PIGH, SQSTM1, HK1, PIM2, SNX15, SLC44A2, SLC2A4, ACSS1, DCAF4, SDHD, EPGN, TNIK, FAM117A
Column: EMS145429-supplement-Table_S4.xlsx-a_gene_sets-Unnamed_14
Caption: Library preparation and bioinformatics analysis are described in the supplemental methods and Tables S2-**4**

Genes (120): PMP22, CD84, MXD1, NMNAT3, SLC38A5, CSF2RB, PNMT, TPM1, PKLR, TGM2, ATP5IF1, HNRNPAB, CA2, WIPF3, CNRIP1, HBB, HIGD1A, PBK, LPCAT3, TRIB2, TIMP3, NMU, TUBB2A, AHSP, ZFP36L1, APOL4, APOC1, PLEK, MICAL2, GP1BB, ADRA2A, CNKSR3, NEDD4L, GLRX, G0S2, ALAS2, AK1, UBXN10, CA1, ADD2, FCER1A, PRDX2, MYC, DLC1, MFSD2B, STXBP5, KLF1, S100A6, TMOD1, SELENBP1, EPOR, YIF1B, ITGA2B, UBASH3A, SLC25A21, FREM1, TFR2, ATP1B2, CTTN, TLE1, LAT, SLC25A15, MGAT3, NIBAN2, MINPP1, CD36, TLCD4, SPTA1, MYL4, EPB42, OAT, PRKAR2B, FECH, BLVRB, NDFIP2, CAST, PLA2G12A, SUCLG2, A4GALT, SLC10A4, HSD3B7, ACHE, ENG, REXO2, KCNH2, MBOAT2, C1orf198, SPTB, AOAH, CTSL, GAD1, HBD, DENND10, APOE, CDC42EP4, FAM89A, EPCAM, DNAJA4, SAT1, SCPEP1, HBA1, RFESD, NFIA, APOBEC3C, GRTP1, RHAG, FCGRT, DNM3, DHRS3, SEC14L2, LMNA, KEL, ABCC4, CDH1, FAM178B, ANK1, TFRC, GATA1, RPS6KL1, HES6
Column: EMS145429-supplement-Table_S4.xlsx-a_gene_sets-Unnamed_15
Caption: Library preparation and bioinformatics analysis are described in the supplemental methods and Tables S2-**4**

Genes (57): TSC22D1, MYCT1, YBX3, MFNG, TMBIM1, SLC39A3, HSP90AB1, AKR1C3, SPINT2, TAL1, OCIAD2, ADGRG1, TALDO1, ST8SIA6, SLC48A1, GFI1B, MT-CO1, MEST, GUCY1B1, LYN, IL1B, MT-CO3, TPI1, ARL2, TESPA1, GATA2, MTURN, CNBP, LIMS1, ALDH1A1, REC8, RSU1, SLC40A1, SDHA, LDHB, MAGED2, UROD, CAVIN2, MT-CYB, PIM1, CAVIN1, CYTL1, SERPINB1, STAT5A, ITM2A, EIF3C, FTH1, CD164, LAPTM4B, RAP1B, YWHAQ, UBB, TPST2, EGFL7, NFE2, ATP5F1B, TAGLN2
Column: EMS145429-supplement-Table_S4.xlsx-a_gene_sets-Unnamed_16
Caption: Library preparation and bioinformatics analysis are described in the supplemental methods and Tables S2-**4**

Genes (25): RIPOR3, VSTM1, PKIG, CSF2RB, PDZD8, DLC1, MYO16, MINPP1, MPP1, ITGA2B, DAD1, BMP2K, YWHAZ, RNF130, RYR3, PDLIM1, PSTPIP2, GMPR, CRYM, AKAP19, TPM1, CTNNBL1, ABCC4, HACD1, GAS2L1
Column: EMS145429-supplement-Table_S4.xlsx-a_gene_sets-Unnamed_17
Caption: Library preparation and bioinformatics analysis are described in the supplemental methods and Tables S2-**4**

Genes (81): MT-ND6, SERPINB9, CRLS1, DNAJC6, MT-ND2, MEF2C, CPPED1, MGLL, PDLIM1, STXBP6, RGS18, WRNIP1, VCL, EREG, PLEK, SLC9A9, GP1BB, SOD2, LEPROT, TAOK3, DDAH2, DCK, MED12L, S100A6, TRPC6, FHL2, FCER1A, DEPTOR, MPIG6B, TESPA1, STON2, ADRA2A, ST8SIA6, TLN1, ZNF385D, MPP1, ATP6V0A2, ST6GAL2, ZFAND6, TAGLN2, TNFAIP8, MBOAT2, H3-3B, TC2N, FREM1, HPGDS, STXBP5, GUCY1B1, GMPR, ARHGEF12, FAM117A, LIMS1, ABHD4, PRKACB, AOAH, RIPOR3, ACTB, ITGB3, PLXDC2, CYTL1, AKAP19, PTGS1, TIMP3, BTBD2, PSTPIP2, ZBTB16, ARHGAP6, P2RY14, SELP, PBX1, PGAP4, TAFA2, SLC39A3, GP1BA, FERMT3, NLK, ITPKA, PDZD8, PRKG2, RAC2, CCND3
Column: EMS145429-supplement-Table_S4.xlsx-a_gene_sets-Unnamed_18
Caption: Library preparation and bioinformatics analysis are described in the supplemental methods and Tables S2-**4**

Genes (35): CLC, PRG2, CXCR4, HDC, SLC18A2, HPGD, TPSD1, RGS2, TPSAB1, CD63, TTC27, SLC45A3, TPSB2, NR4A3, TTLL7, TPCN1, ANGPT2, AKAP12, ATP10D, H3-3A, LMO4, ITGA4, ERN1, NTRK1, SEMA3C, MS4A2, ETS1, EPX, ENPP3, LTBP1, ALOX5AP, SOX4, ALOX5, RGS1, BACE2
Column: EMS145429-supplement-Table_S4.xlsx-a_gene_sets-Unnamed_19
Caption: Library preparation and bioinformatics analysis are described in the supplemental methods and Tables S2-**4**

Genes (611): PDZRN4, ALDOC, TMEM25, FUT2, GIMAP6, CDC14B, METTL24, ANXA4, TSPAN2, CDCP1, PTMS, PRDM16, HOXB3, GUCY1A1, LRFN3, TP53I3, RPL35A, TCEAL4, HSD17B14, MFAP2, RNF220, STAMBPL1, TTC9, GALNT11, PDE2A, ZNF20, CNN3, NAP1L3, SIM2, PLSCR4, IQSEC3, IDNK, EPHX2, STMN3, ME3, PIAS3, UNC80, DIDO1, PLA2G4C, ALS2CL, TCN2, SAMD10, CNPPD1, FSTL1, SYPL1, SRPX2, AIF1, TNFSF12, RIN3, SSBP2, TTC23L, RPS24, LYRM9, HTR1F, APOL1, AKT3, CRHR1, BCKDHA, MAST4, HHEX, SATL1, SH3PXD2B, ASB13, SAG, HOXB6, PHLDA3, DUSP3, RIPOR2, FGFR1OP2, LRRC75A, BCKDK, CYP4F22, ARHGEF3, RPL39, C1orf21, MPPED2, CALN1, AMN1, RPL30, RRAS, BIVM, RBPMS, VWDE, GPAT3, ATL1, PRR16, LGI2, DHCR24, CXorf58, LRATD2, GSTO2, IL15, C17orf67, FDFT1, TMEM150A, RSAD2, MAP4K2, EID1, HOXA3, TPBG, BCL2A1, SLC25A30, RPL34, SKAP1, CACNA1C, ISYNA1, SHISA5, FBXO32, CLN5, ADGRG6, GPRASP2, C19orf38, CHRNA7, FXYD6, MDGA2, KICS2, TIPE2, GATM, RPS27, GNA15, TMEM130, CHRM3, TMEM204, S100A9, CMTM8, PRR15, DHRS12, DPF2, RPL23, GATA3, TTC12, SGCZ, FERMT1, PRAF2, PRDX1, SPTBN1, CAMK1D, PROM1, TPD52, PTP4A3, IFIT2, HLF, PDK2, MYO7B, CFAP210, DCHS1, BSPRY, ST3GAL4, SPTLC3, KLHL10, CD59, SCRN2, GOLGA8B, LYNX1, ORAI3, CAPN12, EIF4EBP3, UCHL1, ZC2HC1A, ADAM8, PLAAT4, F2RL1, ATP1B1, USP11, CCPG1, NR1H3, HTR1B, NBL1, ADGRG1, ZC3H12C, FAM171B, RPL35, SWAP70, ZSCAN23, DOCK3, DYNLT5, LCN10, RPL41, CFH, NSUN7, LTBP4, SLC16A2, PPFIBP1, HBP1, CD34, AVPR1B, RPL36, DIPK1B, CLEC2B, SLC5A5, NAALAD2, ENPP5, RPS29, TMCC2, SLC9A3, INKA1, TRIM45, PLEKHA5, PCBD1, CD109, EIF4A2, MAPRE3, MPDZ, COMT, ACP2, CALHM6, PPT1, BST2, ABLIM1, SLC25A27, ASB3, ZNF521, FOXD2, CLIP3, BIRC3, BCAM, PACRG, PLAG1, TRIML2, SPINT1, ZFP36L2, AASS, MAP3K14, HSPB1, ETNK2, IL12A, RAD51B, LOXL1, PTPN13, RPL38, IGF2BP3, HOXA7, GASK1B, HMGA2, SCN9A, CBR3, MPZL2, OXT, DTX3, MEAK7, TTC22, HINT1, BEX5, NHERF2, DUSP1, PTGER4, CCDC42, CLDN15, ARFGEF3, TAGAP, PAIP2B, PCLO, MPI, CD69, SNAP25, MT-ND3, PNMA1, CIAO3, NCOA7, NAP1L2, TCF7L2, NDN, MANSC1, PDE6G, TRIM74, TRIB3, RIT1, DSG2, NUDT11, SELENOP, RAB11FIP4, B3GNT8, NFKB2, ESAM, PDGFD, TMEM92, XIRP2, KCND1, CSRP1, FSD2, BEX3, LOXL3, RTKN, LRRN1, ABCB1, CEP126, OAZ2, MDK, CROCC, NFKBIA, PFKFB4, ABCA2, TP73, RPL32, GIPC2, RPS28, CCDC136, CNMD, DNAJB1, SYDE1, PAQR7, PREX2, ASIC3, TMEM163, CHST13, TRIM68, IFT140, GYPE, CLDN7, CFAP73, TBXAS1, ZNF662, DCTD, CLEC9A, FAM184B, C22orf15, ADPRM, LAMP2, TUBB4A, EPB41L3, C10orf95, DDO, BEX2, DNAH9, GOLT1A, CTAGE8, ANO9, TMPRSS11D, CHMP4C, RTP4, PLOD2, TSPYL2, PTPRC, ANK3, FGF7, ZBTB7B, IQGAP2, GPC5, ACAP1, PATJ, CLIC2, NOMO2, SGCE, LY6G5C, TSPAN3, HTATIP2, RASSF6, MT-ATP8, PDE6C, TMEM38B, THRB, TPM2, ABCA13, FAM184A, TSPYL1, LAPTM4A, SERINC1, EHD2, NOG, IFIH1, SLC5A4, DMKN, IFIT5, NACA2, ACOX2, CISH, RPGRIP1, MUC20, PLEKHF1, MERTK, F2R, MFAP4, APOL3, LRRC63, GBP5, RPL26, OPTN, COL5A1, CRELD1, SIPA1, RAPGEF3, PGLYRP2, KRT18, ARID5B, RPS15A, GLTP, EFNB1, VMA22, FGD5, NPDC1, AGBL3, INPP4B, SPNS2, DRAM1, ZNF483, GIPC1, RPS10, TCTA, CRYL1, CAPN2, THTPA, MPZL3, TCEAL2, RABGAP1, HLA-DQB2, TANC1, SULT1C4, STN1, ZNF423, GPR146, RPS3A, BNIP3L, HLA-DOA, RPS21, EMCN, OR2L13, PCDH9, GABARAPL1, AGAP2, AMT, CRHBP, TRIM73, LRRC70, CPXM1, SCAMP2, ICAM3, SDCBP2, LDHAL6A, NXNL2, RPL27, S100A2, NOXA1, GGT7, PEA15, AVP, FAU, DLG3, GBP2, ULK3, RHBDF1, KCNA6, PYCR2, HOXA10, CLCN1, ANKRD65, TMOD2, USP6, MMP2, MFGE8, PCMTD2, STBD1, FOXO1, FAM133A, IFIT1, SESN1, IL27RA, ANXA5, RPL7, GPR21, KLF10, ELK3, GNG10, HOXB5, EDA2R, MECOM, CD300LF, TMEM150C, CACNA2D2, MX1, APBB1, GIMAP7, DST, ABCB9, PRRT3, MIXL1, KIT, RPP14, CD244, GSTM2, ACTL10, CCDC30, ZFAND2B, ZNF334, MPG, IFI44, L3HYPDH, ACTN2, PRXL2A, SRSF5, MYOZ3, LDOC1, TAPBP, HSPA1A, SLC52A3, TLR3, TRIM69, RAB33A, GIPC3, SLITRK5, CEMIP2, VSIG8, TAPBPL, CBX2, TOR1AIP1, ROBO3, TRPV2, TRIP6, SLC22A17, NPM2, RS1, OAS3, PEAR1, LAG3, LIMCH1, PRKCH, ELN, MOAP1, CA11, CYB5R3, RPL31, LDAF1, APC2, FARP1, GPRASP1, PTPRM, SPRY1, MAMSTR, DENND2D, MAPK3, BMP4, EPB41L1, L3MBTL4, CARMIL1, MACC1, STK32B, NLGN3, RPS25, GLUD2, SERPING1, FBXW12, C6orf141, RTL8B, TMEM35B, HIP1R, RGMA, TMEM140, BEX4, OAS1, RPL37A, PNRC1, RPL24, WDFY3, LRP6, TM4SF1, CEP70, ENO2, ARSD, CYYR1, ARAP2, TSPAN13, TRAPPC6A, ST8SIA4, GCHFR, TPT1, RCN1, ZFP2, EDARADD, NIPAL2, RPL12, TMEM123, AEBP1, MYCN, CEACAM1, SOCS3, VWA2, GOLGA8A, MLF2, ITGA9, WWTR1, KLF5, NLGN1, GIMAP1, RASA4B, ADGRL3, MOV10, FBXO24, DUSP10, ABI3BP, SHFL, FAM43A, C3orf80, CSAD, DYNLRB2, RIC3, NCAM2, PRKCZ, EFCC1, CTSF, REC8, RAB3A, BEX1, RETREG2, RPL37, DAPK1, RPL11, SAT2, RPL3, FUT6, DYNLT2, PXN, CDH4
Column: EMS145429-supplement-Table_S4.xlsx-a_gene_sets-Unnamed_20
Caption: Library preparation and bioinformatics analysis are described in the supplemental methods and Tables S2-**4**

Genes (125): C19orf18, BRME1, BTBD3, SLC35G2, SLC1A6, TCAF2, CIRBP, ERMP1, C1R, GAL3ST3, ACE, ADAM8, LIMCH1, KLHDC8B, SETBP1, CNKSR1, EPS8L2, TMEM253, SKAP1, HSPA1B, JAM3, KIF5A, RPS27, NOP53, PXDC1, SRPX2, CFH, DNASE2, FGD3, TCEAL5, TFPI, IL12RB2, ADAMTS10, HYI, STS, HOXB6, ZNF572, GIMAP1, SDR42E1, ARHGEF35, PSPN, HFM1, C12orf76, PRDM16, RAPGEF3, COL6A2, CFP, CYSLTR2, SFXN3, PLBD2, AADAT, DDX60, IGSF22, LSR, MAPK12, KCNH3, NT5C3B, NKAIN2, NUDT14, MAP1S, FGF16, DOK4, SPIN3, PPFIA3, CALCRL, VSIG10, SLC37A3, PHC1, MCF2L, ETV5, SPMIP8, PRCP, RBFOX2, FAM110B, KHDRBS2, EMP2, PTGDR2, GIMAP6, DEPP1, PLCB4, CLDN5, ARID5A, CYBRD1, CRYZ, VWA5A, NKIRAS1, KLHL3, CARD16, ZNF776, KHDC1, PRX, TSPYL5, IL11RA, FAM219B, ROBO4, SLC7A8, PPM1N, CYB561, LYRM1, NHSL1, HDX, GABBR1, NKX2-3, CACNA2D2, HOXA3, CPB2, DTNB, ASGR1, TRIM46, PGM5, AIF1L, SAMD12, RPP25, NUDT16, TRPM4, C1RL, PIK3IP1, BMERB1, HOXB2, AP1G2, FAM174B, ARHGEF5, SMPDL3B, LIPA, TNK1
Column: EMS145429-supplement-Table_S4.xlsx-a_gene_sets-Unnamed_21
Caption: Library preparation and bioinformatics analysis are described in the supplemental methods and Tables S2-**4**

Genes (18): TMBIM6, LAPTM5, DDX5, ATP6V1G1, CCM2, MAP1LC3B, YPEL5, ITM2B, CSRNP1, UBC, PNRC2, RHOH, NHERF1, RAMAC, TMEM59, LYN, OSBPL3, HOXA9
Column: EMS145429-supplement-Table_S4.xlsx-a_gene_sets-Unnamed_22
Caption: Library preparation and bioinformatics analysis are described in the supplemental methods and Tables S2-**4**

Genes (53): ACP5, FKBP1A, OAS2, HS3ST3B1, SH3TC1, RGS19, NINJ1, SPON2, DOCK1, IFI35, IGFBP6, FAM180B, PALD1, ISCU, PDE9A, CRLF2, NCALD, IRF1, TRAF3IP3, ARHGAP25, TRAF5, SLC38A1, TNFRSF10C, TTC24, DENND6B, RNF125, GBP1, RAP1GAP2, ZAP70, CXXC5, RETREG1, TRIM47, AKR1A1, TNFSF13, ADGRE2, HDAC9, ARAP2, PFKFB2, EMP1, ABCG1, COBLL1, UBASH3B, SNX10, DENND1C, STX3, SDR39U1, CASP1, LILRB1, CALHM2, PAN3, NEK6, ADD3, SGPL1
Column: EMS145429-supplement-Table_S4.xlsx-a_gene_sets-Unnamed_23
Caption: Library preparation and bioinformatics analysis are described in the supplemental methods and Tables S2-**4**

Genes (65): TRIM7, A2M, TAB2, ZNF185, NICOL1, HTT, ZFP36, CCDC171, MYO15B, SPATA6, IKBKB, DOCK2, PLCB2, DGKZ, BCAT1, MCMDC2, IRF5, FOXP4, SIRPA, SGK3, MAP7D3, ADAMTSL4, ZMIZ1, RNASEK, ARHGEF40, ATP8B1, TFEC, EIF4E3, PITPNC1, ZYX, EVA1B, DGKD, PYGL, DZIP1, NT5C2, DCLK2, MNMIP1, ARHGEF6, MROH6, LRRFIP1, CHRNB1, GIT2, ATP8A1, DST, WAS, RUSC2, C9orf43, COL5A3, MAST4, ARGLU1, WASF1, RGS3, EMILIN1, C1orf162, RUNX3, DENND1B, IL18, FRY, BST1, PRMT2IP, SV2A, RSPO1, CD302, LRRC37B, MBNL1
Column: EMS145429-supplement-Table_S4.xlsx-a_gene_sets-Unnamed_24
Caption: Library preparation and bioinformatics analysis are described in the supplemental methods and Tables S2-**4**

Genes (172): TLR7, MDFIC, TSHR, LPXN, PCLAF, CLEC4A, KIF17, MKI67, ST6GALNAC4, PIK3AP1, LGALS1, IL3RA, SMIM14, STMN1, UGCG, RAB31, LGMN, TOP2A, PCED1B, CSF2RA, CIB2, LILRB4, PTPRS, LIME1, IQGAP1, E2F2, UBE2C, FUT7, HCST, CYTH4, BLNK, SHD, CCR1, RNASEH2B, DTX4, SIT1, NGFR, CDK2AP2, AHNAK2, NIBAN3, DLGAP5, COBL, TGFBI, ETS1, APP, MYL6, ADRB2, GPR183, CENPA, HMGB1, AKNA, PLP2, SERINC2, HLA-DMB, ATP5F1E, HS3ST1, ZDHHC17, TTC7A, IRF4, TCF4, IDH3A, PLAC8, WDFY4, GPX1, RNASE6, SIGLEC6, ASF1B, BCAR3, SH3KBP1, C12orf75, FCRLA, CDKN2D, KNL1, NKG7, TLR10, TNFRSF21, CRIP1, IL2RG, SAMHD1, CARD11, CST3, MS4A4A, ZNRF2, PIK3CG, LDLRAD4, CCDC50, E2F8, ASPM, FGD2, CD2, ABHD15, TP53I11, SMPD3, PTPRE, IGLL5, VAMP8, ESCO2, AFF3, BTLA, UBE2E2, DBI, NDC80, CEP55, IRF7, ADA, KLF6, ARL4C, CD3E, TIFAB, TYROBP, RUBCNL, PRKCB, S100A10, H2AZ1, CDCA2, NCF1, SRP14, PREX1, PPIA, CFL1, BCL2, ARHGAP11A, KCNE5, ACY3, BIRC5, ANXA2, TYMS, SEL1L3, ID2, SCT, SLAMF7, RUNX2, KIF11, PKMYT1, SULF2, HMGN2, HMGB2, IGF2R, ADAM19, ITGB7, MEF2A, CCR2, ST14, AURKB, KIF23, LY86, CDCA5, IRF8, ACTG1, TNNI2, NREP, PLD4, FCER1G, HERPUD1, CD180, KCNA5, CYBB, TUBB, LY9, LILRA4, CDKN3, CD300C, RASD1, KCTD5, PAG1, MYL12A, CD300LB, MAPKAPK2, RRM2, TASL, MPEG1, JCHAIN
Column: EMS145429-supplement-Table_S4.xlsx-a_gene_sets-Unnamed_25
Caption: Library preparation and bioinformatics analysis are described in the supplemental methods and Tables S2-**4**

Genes (482): IVNS1ABP, GLRX3, IRF6, ATP23, ATG4D, SUV39H2, GADD45GIP1, B9D1, PLA2G6, NXT1, GPX4, RRN3, PNPT1, GTF2A2, RNH1, MAP7, TRAP1, DYNLRB1, CXADR, SRSF4, TMEM141, SEH1L, PPIE, MRPS15, FAM124B, ADAMTS3, RGS16, SH3PXD2A, GINS2, FAHD1, PDK3, ANKLE1, PTRH1, METTL13, STRBP, MPV17L, STEAP3, MTCL1, GRPEL1, N4BP2L1, HPS1, ELAVL1, MTHFD2, MTERF2, GBGT1, HDAC7, FKBP4, PLEKHJ1, EIF2AK1, P2RX5, TSPAN14, SIRAL2, NOLC1, AMD1, ATG3, ORC4, KLF11, COL6A5, MLX, GTF3A, RRP9, PDCD4, PPT2, IMP3, SHMT2, RAP2B, COQ3, POLR2H, NUP62, ECE2, RRS1, PRIM1, TDP1, GRAMD4, CDC42BPA, GNG2, SMYD5, RNF43, GDPD1, TMEM164, CHAC2, BCS1L, RFT1, FH, DCPS, AK6, UROS, SRRD, POLE2, PDHA1, TOMM40, PNPO, PLTP, CLUH, ATAD3A, PSMD6, CASP3, SFXN4, DLGAP2, MACROD1, SLC25A39, RBPMS2, FBXO7, PHB1, ATP7B, SULT1A3, GPATCH4, TNFRSF12A, HSPD1, NIP7, PLEKHG1, DNPH1, SLC2A14, ODC1, ACY1, TXN2, HMBS, GUSB, HOOK1, SIGMAR1, PTGES3, NCAPD2, RCL1, PRKAB1, PPP1R14A, EIF6, CLTC, HSPB6, ACOT4, WEE1, NMI, SUSD1, ECH1, IDH3G, MRPL2, MRPL52, MXD3, PLIN2, S100A4, LEF1, MT-CO2, PCLAF, NDUFV2, ATP5PO, PMAIP1, DCTPP1, UBE2E2, FASTKD4, EIF2S1, C12orf75, SLC14A1, POP7, CHST2, SAMM50, GAR1, PTGES2, UTP4, EPSTI1, YWHAH, RITA1, SH3KBP1, FEN1, OSBPL8, ATIC, RPUSD3, KLF3, SACK1D, YWHAZ, GCAT, ACAT1, IMMT, MRPL24, NT5C, DCP2, VKORC1L1, CCDC34, RBFA, AKR1C1, CAPRIN2, BSDC1, GUCD1, KLF6, ECI1, NUCLEOLIN, BLVRA, LYAR, ZNRD2, ST6GALNAC1, NR3C1, CD320, RALBP1, DRG1, CCND3, PRKCE, PARVB, ARHGEF7, ADAT2, DUT, ALG1, SLC39A4, ARRDC2, CSF1, ADA, LCA5, PTGES3L-AARSD1, GNL2, CCND1, SRM, GAB2, TBL3, PCCB, HSPBP1, RAN, AMMECR1, CSGALNACT1, DLD, C1QBP, FN3K, CDC6, SMS, ST13, ANKRD9, PXMP2, HDHD3, CCT5, HSPH1, CR1, TST, NFE2L2, CYFIP2, SORD, RBX1, PPA2, PCYT2, SASH3, SLC25A37, WAPL, GALE, UQCRC2, ARF1, PMPCA, IMP4, HAGH, ATP11C, YOD1, XK, MTHFS, PSMA6, PUS7, POMGNT2, ABL1, GART, IL17RA, SLC29A1, POLR2E, TGIF1, AIRIM, PRKAR1B, NIPSNAP2, CD40LG, PYURF, MRPS12, EMP3, CCDC112, KIAA1586, BCL2L11, CYP2E1, NDUFAF4, IMPDH2, LCK, SPTBN2, RNF152, TRAK2, MPDU1, GSPT1, SLC11A2, CCDC69, RABEPK, WDR12, PAK1IP1, UBAC1, GCLC, GTPBP1, MRPL35, SURF6, CCDC32, CMTM7, RFX7, DCAF6, MIIP, POLG, TIMM50, MRPL4, TPCN2, MIMS2, CENPU, CPOX, ECE1, HEBP1, SRSF7, GOT2, COPS3, VRK1, NADK2, P2RY1, MRPS18B, ANKRD27, WRN, RNASE1, GMPS, PSMG1, SLC25A42, EIF3M, DSN1, ISOC2, TNFAIP6, SMAP2, MRPL28, KBTBD12, CBLL1, KPNA6, SGPP1, KEAP1, ADRM1, DNAAF2, RMDN3, NEGR1, NDUFS8, TOLLIP, EPHB4, TIMM13, MCUR1, CCT6A, ALG3, EEF1E1, FAM107B, TKFC, CCT7, CAT, ABCC5, LDB1, MRPL37, PLD6, MRPS2, GALNT10, ALAD, ERMAP, HSPA9, RUVBL2, HDDC3, TNFRSF25, SEMA4C, YPEL4, STRADB, HBQ1, PNO1, SINHCAF, SMARCA4, UNG, NOP10, PSMB5, CDC27, RFK, NUP62CL, STK25, PSME3, CYCS, ABCB6, PSMA7, TFDP1, DKC1, ADSL, KCNK5, TMEM97, SNRPB, FARSB, MPC2, TTLL12, SIAH2, TNPO2, CHORDC1, ELOVL6, PRUNE1, TMEM9B, AFAP1L1, APEH, RNF123, SLBP, MRTO4, FSCN1, CCT2, GNL3, COX5A, RHOBTB3, NPM1, CNDP2, MYBBP1A, RPF2, AGTPBP1, CMBL, SYNGR2, EIF2B3, BTF3, TMEM14C, MRPS35, MPST, DAG1, RUVBL1, FXN, MRPS24, PAFAH1B3, SMIM1, EIF3I, MTHFD1, EBNA1BP2, NOP2, SCML2, C6orf89, G3BP1, CDC16, POLD2, AFMID, VARS1, TSPOAP1, SERPINE2, WDR43, DDI2, FYB1, MKS1, RCN3, MTCH2, DPM2, PTCD3, PES1, MRPL3, CTPS1, DAP3, METTL5, AGPAT5, DTL, DPH2, TIMP1, ATP5MC1, NECAB1, RRP1, RBM38, HBS1L, PAICS, NDUFAF2, EIF5A, UBL4A, SMIM5, FZD5, COCH, IFRD2, E2F4, PFAS, ACD, MRPS23, SMIM10, HSPE1, PSMD12, CDK4, HDAC2, RBBP8, REEP5, UQCC2, ZDHHC2, PSMD14, TSFM, MECR, ERI3, TMEM39B, NME4, LGALS12, ITGB4, LRWD1, AGPS, CMTM2, IER2, THAP11, NPL
Column: EMS145429-supplement-Table_S4.xlsx-a_gene_sets-Unnamed_26
Caption: Library preparation and bioinformatics analysis are described in the supplemental methods and Tables S2-**4**

Paper: PMC7612845 (part 1 of 4)
